Paper: PMC10685605
Source: Rummagene, which extracts columns of genes from supplementary tables. Genes are given as human symbols even where the study used another organism, and not in the table's order.

Column: 13048_2023_1304_MOESM1_ESM.docx-1-Gene_names
Caption: were incubated with blocking buffer (25 mM Tris-HCl (pH 7.5), 0.5 M NaCl, and 0.**1**  Additional file 1: Supplementary Table-1: Sources and properties of antibodies used in the western blot-ting. Supplementary Table-2: Table containing the list of 57 down (≤ 0.5) accumulated proteins identified by the proteomic analysis of exosomes secreted by the ovarian cancer cell line CaOV3 during EMT. Supplementary Table-3: Table containing the list of 100 up (≥ 1.9) accumulated proteins identified by the proteomic analysis of exosomes secreted by the ovarian cancer cell line CaOV3 during EMT. Supplementary Table 4: Transcriptomic expression (z-Score) of up accumulated proteins with EGF/CTRL ratio ≥ 1.9 in the exosome-enriched fraction during EMT induction in CAOV3 cells, and with higher median expression in the mesenchymal subtype
Genes (51): APOE, B2M, B4GALT1, COL12A1, CPVL, CRISPLD1, DKK3, EIF2B1, FBLN1, FTH1, GAS6, H4C1, HMGB2, IDUA, LTBP1, LUC7L2, MFAP5, MX1, MYL6, NDNF, NEK9, PRDX4, PSAP, PSMA2, PSMA3, PSMA4, PSMA5, PSMA6, PSMA7, PSMB1, PSMB3, PSMB5, PSMD8, QPCT, REEP5, RPS12, RPS20, RPS5, SDF4, SF3B4, SF3B5, SHMT1, SPARC, SPTAN1, THBS1, TPM3, TPM4, TUBB8, VTN, YWHAB, YWHAG

Column: 13048_2023_1304_MOESM1_ESM.docx-2-Gene_names
Genes (96): AKAP12, ANGPTL4, AREG, ATP1B1, BAIAP2, BCAM, BLVRB, CD109, CD44, CD47, CD55, CDC42, CDCP1, CEMIP, CLDN3, COL6A1, CSN3, CTNNBL1, CTNND1, DDX1, DLG1, DNPH1, EGFR, EHD1, EHD4, EPHA2, GANAB, GDI2, GPRC5A, GPRC5C, HDLBP, HNRNPR, HRNR, HSD17B4, ICAM1, IDE, IDH2, IGSF8, ITGA2, ITGA6, ITGAV, ITGB4, ITGB6, KRT16, KRT77, LAMA3, LAMB1, LAMB3, LAMC2, LSR, MAP1B, MPZL2, MSH2, MYO18A, MYO1C, NIBAN2, NID1, NIT2, NRP1, NT5E, NUCKS1, PAFAH1B1, PAIP1, PDGFRL, PITPNB, PLAT, PLAU, PLAUR, POLR2B, PRKAR2A, PTGFRN, PTK7, PTPRF, PTTG1IP, RARRES1, RPL24, RPL7, RPL8, RPS25, RTCB, SDC1, SDC4, SLC1A4, SLC2A1, SLC44A1, SLC44A2, SMPDL3B, SNRPA1, SRGN, STC1, TGFBI, TPBG, TSPAN1, TSPAN9, WDR77, XPO7

Column: 13048_2023_1304_MOESM1_ESM.docx-3-Unnamed_0
Genes (39): AKAP12, ANGPTL4, CD109, CD44, CD55, CEMIP, COL6A1, CTNND1, EHD4, EPHA2, GPRC5A, ICAM1, ITGA2, ITGAV, ITGB6, LAMB1, LAMC2, MAP1B, MYO1C, NID1, NRP1, NT5E, PAFAH1B1, PDGFRL, PLAT, PLAU, PLAUR, PTGFRN, PTK7, PTTG1IP, RARRES1, SDC1, SLC2A1, SLC2A14, SLC2A3, SRGN, TGFB1, TPBG, TSPAN9
